Paper: PMC12321844
Gene lists read by software from the paper's tables and supplementary files (Rummagene). Names were converted to human gene symbols, whatever the organism studied; row order is not kept.

Column: fphar-16-1606914.nxml-TABLE_1-Gene_Name
Genes (7): AKT1 COL4A1 COL9A2 FGF17 PDGFRA PIK3CA PTEN

Column: Supplementaryfile1.docx-0-RTN1
Genes (49): ANKDD1A ARK2C ATP2C1 C7 CLEC1A CLGN CLHC1 COLQ CPAP DAPL1 DDR2 DMD DNHD1 DSP DTNA EHBP1L1 FAM3D FHL1 GATM HBB HIGD1B INPP1 LCLAT1 LPIN3 MINK1 MYO15A NFKBID PGR PLA1A PLCE1 PPARGC1A PPP1R12C RASA4B RDH11 RHOBTB1 ROR2 SIL1 SLC38A5 SLC4A4 SLIT2 SPON1 SPTBN2 TF TTLL4 UCKL1 VWCE ZEB1 ZNF350 ZNF600

Column: Supplementaryfile1.docx-0-PALLD
Genes (49): AKAP12 ANGPTL4 BNIPL CACNA1H CASQ1 CLIP4 COL4A2 COL5A3 CPA6 CPLX3 DENND2A DMTF1 DST DZIP1L EFHC1 F5 FAM222A FOLH1 GABRB3 HIF3A HR IP6K3 KLHL29 KNTC1 KRT8 LRBA MAST2 MEIS1 MIPEP MYBL2 MYOCD NACAD NEK5 NTF3 NTRK1 NYNRIN PARP6 S100P SCARA5 SERPINB9 SGCA SLCO4A1 SMIM10 SOX13 SPATA6 SRD5A2 TCIRG1 UPP1 ZNF423

Column: Supplementaryfile1.docx-0-LHFPL2
Genes (49): ADCY3 ADD3 ADRA1D AKAP8L ALCAM ANKRD10 BMP1 CAND2 CAPRIN2 CLPS COL6A3 COLEC12 CPAMD8 DHX35 FGD2 GLI2 HIC1 IGHMBP2 ITGA8 KIT LAMA3 MIB2 MRC2 MYLK MYO18A NCAPD3 NLN OXER1 PABPC1L PDGFRA PGM5 PKD1 POGZ POU6F1 RAB3IP RASSF5 RBM33 RHBDF1 SFI1 SPEG STAB1 STAG3 TCERG1 TMC5 TMEFF2 TNFRSF10B WNT6 ZNF711 ZZEF1

Column: Supplementaryfile1.docx-0-KCNN2
Genes (48): ACTA2 ADAMTS9 ADH1B AQP11 ARHGEF2 AVIL BOC CHRD COL13A1 CPT1C CYBA DGCR8 DNAH5 DPP4 DPY19L2 EHD2 EPB41L2 EVC2 EXOC3L4 GPR161 GPR173 GRK5 ITIH4 KLF8 LPIN1 LRP4 MAP3K6 MAPK8IP3 MMP9 NADSYN1 NINL NXF1 P4HB PCCB PMEPA1 RGS9 RIN1 RNF112 RSPO1 SAMD4A SEC31B SLC17A5 SMTNL2 SOBP STK11IP STX2 TP63 TUBGCP6

Column: Supplementaryfile1.docx-0-GTF2IRD2B
Genes (49): AEBP1 AHNAK2 ATAD3C ATOH8 B3GNT8 BCO2 C1orf116 CANT1 CCDC82 CHRDL1 CNTNAP1 COL4A4 CSF3R DCHS1 EDNRB FADS2 FBLN5 FGF17 GALNT15 GRIK5 HAAO HSD11B1 JAZF1 KIAA1614 LAMA2 NGFR NID1 OTX1 PAN2 PDIA3 PER1 PLA2G6 PLXND1 PRDM5 PSAT1 PTH1R RARG SOAT1 ST6GALNAC1 SYNE1 SYTL4 TDRD10 TM7SF2 TMEM100 TMEM132C TNFAIP2 TUBE1 TWIST1 WDR59

Column: Supplementaryfile1.docx-0-CNN2
Genes (49): ABCA9 ADAMTS10 AKR1B1 ANO1 ARHGEF10L ATP6V0E2 BTAF1 C1QTNF1 CCDC146 CCND2 COL27A1 COL4A5 CPLX1 CYP4F12 CYTL1 DGKH FBXO2 FES HSPG2 IDS IQGAP2 ITGA5 JPH2 KCNH2 LIPE MAPKBP1 MICU3 MYOF NR4A1 NRP2 NSMCE1 PHYHIP PLIN4 PLXNA2 PLXNB1 PTPRZ1 RASIP1 RBM5 SC5D SCN7A SEC23B SLC18A2 SLIT1 SORBS1 SRRM2 STT3A TGFBR3 TTLL3 ZEB2

Column: Supplementaryfile1.docx-0-DSC2
Genes (49): ABCA7 ABCC4 ACSF2 ACSL3 ADAM10 AHDC1 ARGLU1 ARHGEF17 ARHGEF40 ARL10 ATG16L2 CAV1 COL14A1 COL5A2 COL9A1 DHDH FUCA1 GABRG3 GGA3 GMDS HSPA12A IGSF9B LAMA5 LMTK1 MAP7 MBOAT2 MEGF6 OSR1 PTPRU RAP1GAP RASGRF2 REV3L RNF217 SAMD11 SAMD5 SDK1 SLC43A3 SPDEF SPPL2B SPTBN5 SRD5A3 SRPK3 TMPRSS2 TRPV4 TYK2 UCHL1 UTRN WDR91 ZNF169

Column: Supplementaryfile1.docx-0-NEXN
Genes (7): ARHGEF17 BMPR1B CYP2J2 KLC1 PEX10 QSOX1 SLC39A6
